Gene lists read by software from the paper's tables and supplementary files (Rummagene). Names were converted to human gene symbols, whatever the organism studied; row order is not kept.

Genes (48): ARID2, ALK, BARD1, AMER1, ATP2B3, BCL11B, ARAF, ATM, AKAP9, BCL3, BCL2L11, ATIC, AKT2, AKT1, ATRX, AXIN1, AURKA, ABI1, ARFRP1, AKT3, ATP1A1, BCL6, BCL10, AFF1, ARID1A, AR, ACSL6, AURKB, ASPSCR1, AFF4, ABL1, ARHGEF12, BAP1, BCL2L2, ATR, ARHGAP26, ABL2, ARNT, ACKR3, AFF3, ASXL1, BCL2, ACSL3, BCL11A, AXL, ALDH2, APC, ATF1
Column: 11060_2019_3318_MOESM1_ESM.docx-0-Gene
Caption: Electronic supplementary material 1 (DOCX 62 kb)

Genes (49): BCR, BRIP1, BCL7A, CARS1, CCNE1, CALR, BMPR1A, CBLC, CD274, CANT1, CDK4, BTK, CCND1, CCDC6, CDK6, CCND3, CDC73, CBLB, CBL, BRD3, CCND2, CD79B, EMSY, PIERCE2, CASP8, CDH1, BLM, BRD4, CDK12, BCORL1, BIRC3, CACNA1D, CCNB1IP1, WDCP, CDH11, BRAF, BCL9, CD74, KNL1, CD79A, CBFA2T3, CARD11, CAMTA1, BUB1B, CBFB, BTG1, BCOR, BRCA2, BRCA1
Column: 11060_2019_3318_MOESM1_ESM.docx-0-Unnamed_3
Caption: Electronic supplementary material 1 (DOCX 62 kb)

Genes (49): CRTC3, CDKN1B, CYP2D6, CNTRL, DDX10, CDK8, DEK, CHEK2, DDR2, DAXX, DDX6, CEBPA, CSF3R, CDKN2C, CTCF, CDKN2A, CRLF2, CRTC1, COL1A1, CREBBP, CLTC, DDX5, CIC, CHIC2, CHEK1, CDX2, CSF1R, DDIT3, CHN1, CREB1, DICER1, CLTCL1, CREB3L2, COX6C, CNBP, CLP1, DDB2, CREB3L1, CRKL, CTLA4, DNM2, CHCHD7, CYLD, CNOT3, CTNNB1, COPB1, CTNNA1, CDKN2B, CIITA
Column: 11060_2019_3318_MOESM1_ESM.docx-0-Unnamed_6
Caption: Electronic supplementary material 1 (DOCX 62 kb)

Genes (49): ERCC4, ERCC3, FBXW7, ERCC1, ERCC5, FANCF, EBF1, ETV6, EZH2, FEV, EPS15, FCRL4, ERG, ESR1, ELL, ERC1, FANCE, FAS, ETV4, EML4, DOT1L, EIF4A2, ERBB4, EPHA3, ELK4, FANCC, EXT1, EPHB1, FANCG, EPHA5, EP300, EZR, EWSR1, ETV1, ERBB2, FANCA, FBXO11, FANCL, DNMT3A, ELF4, ERCC2, ELN, EGFR, ERBB3, ETV5, EXT2, ECT2L, TENT5C, FANCD2
Column: 11060_2019_3318_MOESM1_ESM.docx-0-Unnamed_9
Caption: Electronic supplementary material 1 (DOCX 62 kb)

Genes (50): GID4, FOXO1, FOXO4, FOXP1, GNA13, CEP43, GATA1, FGFR3, GPHN, FLT3, FGF6, FGF10, GATA3, H3-3A, FGFR1, FGF14, ADGRA2, GATA2, GNAQ, H3-3B, FLT1, GSK3B, GNA11, FH, HERPUD1, GPC3, FOXA1, FOXL2, FGF4, FGFR4, GRIN2A, FNBP1, FUS, FGFR2, GMPS, FHIT, GNAS, GAS7, FLCN, FOXO3, FUBP1, FLI1, FGF19, FIP1L1, GOPC, FGF3, FSTL3, FLT4, GOLGA5, FGF23
Column: 11060_2019_3318_MOESM1_ESM.docx-0-Unnamed_12
Caption: Electronic supplementary material 1 (DOCX 62 kb)

Genes (48): HNF1A, IKBKE, HNRNPA2B1, HOXA13, KEAP1, HOXA9, KDM5C, JAK2, HOXC13, HOXA11, HMGA2, JAK3, H4C9, KDM5A, HSP90AA1, IGF1R, HEY1, IKZF1, HOOK3, JAZF1, INHBA, KDR, H3C2, IL21R, IL2, KDM6A, KAT6A, IL6ST, KCNJ5, KAT6B, HOXD13, HRAS, IDH1, HOXD11, IRF4, ITK, HLF, HIP1, IL7R, HOXC11, IDH2, IRS2, KDSR, JUN, HGF, HMGA1, HSP90AB1, JAK1
Column: 11060_2019_3318_MOESM1_ESM.docx-0-Unnamed_15
Caption: Electronic supplementary material 1 (DOCX 62 kb)

Genes (48): MEF2B, MLLT10, MRTFA, KRAS, MAML2, KIF5B, MLLT1, MLLT6, MAX, LYL1, MALT1, MED12, MDM2, MLF1, LHFPL6, MLLT11, KLF4, MLLT3, MITF, KMT2D, KMT2A, KMT2C, MEN1, MDM4, MECOM, LCP1, LGR5, LIFR, KLHL6, LMO1, MAFB, MCL1, LCK, KLK2, LRP1B, MAP3K1, MAP2K1, LRIG3, LASP1, KTN1, MN1, MLH1, AFDN, LMO2, MAP2K2, MAF, MAP2K4, LPP
Column: 11060_2019_3318_MOESM1_ESM.docx-1-Gene
Caption: Electronic supplementary material 1 (DOCX 62 kb)

Genes (48): NFIB, MUC1, NOTCH2, NUP214, NPM1, NR4A3, NCOA4, NIN, NDRG1, NKX2-1, NTRK1, NUP93, NTRK2, MSH6, MTCP1, MYC, NCOA2, MYH11, NCOA1, NSD1, NUTM1, NRAS, NFE2L2, NUP98, NOTCH1, NCKIPSD, NT5C2, NACA, NFKBIA, MYCN, NBN, NFKB2, MSN, NF1, NF2, MYB, MTOR, MYCL, MUTYH, MYD88, MSH2, MPL, NUMA1, NONO, MRE11, MYH9, MNX1, MSI2
Column: 11060_2019_3318_MOESM1_ESM.docx-1-Unnamed_3
Caption: Electronic supplementary material 1 (DOCX 62 kb)

Genes (49): PHF6, PDCD1, PAX8, POT1, PDGFB, PAX7, PHOX2B, PML, PRRX1, PDGFRB, PIM1, PIK3CA, PDGFRA, PPP2R1A, PCSK7, PDK1, PRDM1, POLE, PDE4DIP, PICALM, PDCD1LG2, PRDM16, PLAG1, PER1, OMD, PIK3R1, PMS2, POU5F1, PMS1, PAFAH1B2, PIK3R2, PCM1, PIK3CG, OLIG2, PRKDC, POU2AF1, P2RY8, PAK3, PBRM1, PRF1, PATZ1, PAX3, PBX1, PALB2, PRKAR1A, PAX5, NUTM2B, PRCC, PPARG
Column: 11060_2019_3318_MOESM1_ESM.docx-1-Unnamed_6
Caption: Electronic supplementary material 1 (DOCX 62 kb)

Genes (44): PTPRC, SDHC, RAD50, RAC1, PTEN, RANBP17, SET, RECQL4, RAD51, PTPN11, RAP1GDS1, SETD2, RET, RNF43, RABEP1, RPL5, RMI2, RICTOR, SDHAF2, PSIP1, RBM15, PTCH1, RPTOR, RAD21, RAF1, SDHB, RHOH, RPN1, RB1, RPL22, RALGDS, REL, SFPQ, RUNX1, RAD51B, RNF213, SF3B1, SETBP1, RPL10, SDC4, SDHD, SBDS, RARA, ROS1
Column: 11060_2019_3318_MOESM1_ESM.docx-1-Unnamed_9
Caption: Electronic supplementary material 1 (DOCX 62 kb)

Genes (49): SMO, TCF3, SMARCB1, SMARCA4, SNX29, TET2, TET1, TCF7L2, TAL1, TFPT, SPOP, SRC, TFEB, SS18, SYK, SOX10, TAL2, TCEA1, TFG, SRGAP3, STAT4, SUZ12, SH3GL1, STIL, TAF15, SH2B3, SRSF2, STAT5B, SPEN, SOCS1, TBL1XR1, TFE3, SOX2, SMAD2, SLC45A3, STK11, TCL1A, SPECC1, SS18L1, TCF12, SMARCE1, TERT, STAT3, SRSF3, SSX1, SLC34A2, SUFU, SMAD4, STAG2
Column: 11060_2019_3318_MOESM1_ESM.docx-1-Unnamed_12
Caption: Electronic supplementary material 1 (DOCX 62 kb)

Genes (48): VEGFA, TMPRSS2, TP53, WT1, TRIP11, NSD2, TNFRSF17, WWTR1, WIF1, TRIM33, ZMYM2, TNFRSF14, XPA, YWHAE, ZNF217, TRAF7, TSC1, TPM4, ZNF384, UBR5, ZNF331, ZBTB16, CCN6, TFRC, NSD3, TRIM26, VTI1A, VHL, TPM3, TRIM27, XPO1, TRRAP, TTL, TSHR, WAS, TSC2, USP6, THRAP3, TNFAIP3, XPC, TOP1, U2AF1, WRN, TPR, TGFBR2, TLX3, VEGFB, TLX1
Column: 11060_2019_3318_MOESM1_ESM.docx-1-Unnamed_15
Caption: Electronic supplementary material 1 (DOCX 62 kb)

Paper: PMC7075848
